Gene lists read by software from the paper's tables and supplementary files (Rummagene). Names were converted to human gene symbols, whatever the organism studied; row order is not kept.

Genes (386): ABL1, ACVR1, AFF1, AFF3, AKAP9, AKT1, AKT2, AKT3, ALK, AMER1, APC, AR, ARAF, ARHGEF10, ARHGEF10L, ARID1A, ARID1B, ARID2, ASXL1, ASXL2, ATM, ATP2B3, ATR, ATRX, AXIN1, AXIN2, B2M, BAP1, BARD1, BCL10, BCL2, BCL3, BCL6, BCLAF1, BCOR, BCORL1, BIRC3, BIRC6, BLM, BMPR1A, BRAF, BRCA1, BRCA2, BRD4, BRIP1, BTK, CACNA1D, CALR, CARD11, CASP8, CBFB, CBL, CBLB, CCND1, CCND2, CCND3, CCNE1, CD274, CD79A, CD79B, CDC73, CDH1, CDK12, CDK4, CDK6, CDKN1A, CDKN1B, CDKN2A, CDKN2C, CEBPA, CHD4, CHEK2, CIC, CLTC, CLTCL1, COL1A1, COL2A1, COL3A1, CREBBP, CRLF2, CSF1R, CSF3R, CSMD3, CTCF, CTNNA2, CTNNB1, CUL3, CXCR4, CYLD, CYSLTR2, DAXX, DCAF12L2, DCC, DDR2, DGCR8, DICER1, DNAJB1, DNMT3A, DROSHA, EED, EGFR, EIF1AX, EIF4A2, ELF3, EP300, EPAS1, EPHA3, EPHA7, ERBB2, ERBB3, ERBB4, ERCC2, ERCC3, ERCC4, ERCC5, ERG, ESR1, ETNK1, ETV1, ETV6, EZH2, FAM135B, FAM47C, FANCA, FANCC, FANCD2, FAS, FAT1, FAT3, FAT4, FBXW7, FGFR1, FGFR2, FGFR3, FGFR4, FH, FKBP9, FLCN, FLI1, FLNA, FLT3, FLT4, FOXA1, FOXL2, FOXO1, FOXP1, FUBP1, GATA1, GATA2, GATA3, GLI1, GNA11, GNAQ, GNAS, GOLGA5, GRIN2A, GRM3, H3-3A, H3-3B, H3C2, HIP1, HLA-A, HNF1A, HOOK3, HOXA9, HOXC13, HRAS, HSP90AA1, HSP90AB1, ID3, IDH1, IDH2, IKBKB, IKZF1, IL7R, IRF4, JAK1, JAK2, JAK3, JUN, KDM5A, KDM5C, KDM6A, KDR, KEAP1, KIF5B, KIT, KLF4, KMT2A, KMT2C, KMT2D, KNSTRN, KRAS, LATS1, LATS2, LCK, LEF1, LMO1, LPP, LRP1B, LSM14A, MALT1, MAP2K1, MAP2K2, MAP2K4, MAP3K1, MAP3K13, MAPK1, MAX, MDM2, MDM4, MECOM, MED12, MEN1, MET, MITF, MLH1, MLLT1, MLLT10, MLLT6, MNX1, MPL, MSH2, MSH6, MSI2, MTOR, MUC1, MUC16, MUTYH, MYC, MYCL, MYCN, MYD88, MYH9, MYOD1, NBN, NCOR1, NF1, NF2, NFE2L2, NIN, NOTCH1, NOTCH2, NPM1, NRAS, NSD1, NTHL1, NTRK1, NTRK3, NUMA1, NUP214, NUP98, PABPC1, PALB2, PATZ1, PAX3, PAX5, PBRM1, PDCD1LG2, PDE4DIP, PDGFRA, PDGFRB, PHOX2B, PIK3CA, PIK3CB, PIK3R1, PIM1, PLCG1, PML, PMS1, PMS2, POLD1, POLE, PPARG, PPM1D, PPP2R1A, PPP6C, PRDM1, PRDM16, PRDM2, PREX2, PRKAR1A, PRKCB, PRPF40B, PTCH1, PTEN, PTPN11, PTPN13, PTPRD, PTPRT, RAC1, RAD17, RAD21, RAD51B, RAF1, RANBP2, RAP1GDS1, RARA, RB1, RBM10, RBM15, RECQL4, REL, RET, RHOA, RNF213, RNF43, ROBO2, ROS1, RUNX1, SDHA, SDHAF2, SDHB, SDHC, SDHD, SET, SETD2, SF3B1, SFPQ, SH2B3, SIRPA, SKI, SLC45A3, SMAD2, SMAD3, SMAD4, SMARCA4, SMARCB1, SMARCD1, SMO, SOCS1, SOX2, SPEN, SPOP, SRC, SRSF2, STAG1, STAG2, STAT3, STAT5B, STIL, STK11, SUFU, SUZ12, SYK, TAL1, TBX3, TCF3, TCF7L2, TERT, TET1, TET2, TGFBR2, TMEM127, TMPRSS2, TNC, TNFAIP3, TNFRSF14, TOP1, TP53, TP63, TPR, TRA, TRAF7, TRIP11, TRRAP, TSC1, TSC2, TSHR, U2AF1, UBR5, USP6, USP8, VHL, VTI1A, WAS, WRN, WT1, WWTR1, XPO1, ZCCHC8, ZFHX3, ZMYM2, ZNF384, ZNF521, ZRSR2
Column: 41467_2021_27889_MOESM9_ESM.xlsx-KidneyChromophobe-Supplementary_Table_7_SNV_driver_results_with_univariate_and_multivariate_coefficient_estimates_p-values_and_q-values
Caption: of statistically significant results in Supplementary Data 2, and full results in Supplementary Data 3–**7**  Supplementary Data 7

Genes (502): ABL1, ABL2, ACSL6, ACVR1, ACVR2A, AFF1, AFF3, AFF4, AKAP9, AKT1, AKT2, AKT3, ALDH2, ALK, AMER1, ANK1, APC, AR, ARAF, ARHGAP26, ARHGAP5, ARHGEF10, ARHGEF12, ARID1A, ARID1B, ARID2, ASXL1, ASXL2, ATIC, ATM, ATP1A1, ATP2B3, ATR, ATRX, AXIN1, AXIN2, B2M, BAP1, BARD1, BAX, BCL10, BCL2, BCL6, BCL9, BCL9L, BCLAF1, BCOR, BCORL1, BCR, BIRC3, BIRC6, BLM, BMPR1A, BRAF, BRCA1, BRCA2, BRD3, BRD4, BRIP1, BTG1, BTK, BUB1B, CACNA1D, CALR, CAMTA1, CARD11, CASP8, CBFB, CBL, CBLB, CBLC, CCND1, CCND2, CCND3, CCNE1, CCR7, CD274, CD79A, CD79B, CDC73, CDH1, CDH10, CDH11, CDH17, CDK12, CDK4, CDK6, CDKN1A, CDKN1B, CDKN2A, CDKN2C, CEBPA, CEP43, CHD2, CHD4, CHEK2, CIC, CIITA, CLP1, CLTC, COL2A1, CPEB3, CREB1, CREB3L1, CREBBP, CRLF2, CRNKL1, CRTC1, CRTC3, CSF1R, CSF3R, CSMD3, CTCF, CTNNB1, CTNND2, CUL3, CUX1, CXCR4, CYLD, CYP2C8, CYSLTR2, DAXX, DCC, DCTN1, DDR2, DDX10, DDX3X, DDX5, DGCR8, DICER1, DNAJB1, DNM2, DNMT3A, DROSHA, ECT2L, EED, EGFR, EIF1AX, EIF4A2, ELF3, ELK4, ELN, EP300, EPAS1, EPHA3, EPHA7, ERBB2, ERBB3, ERBB4, ERC1, ERCC2, ERCC3, ERCC4, ERCC5, ERG, ESR1, ETV1, ETV5, ETV6, EXT2, EZH2, EZR, FAM135B, FANCA, FANCC, FAT1, FAT3, FAT4, FBLN2, FBXO11, FBXW7, FES, FGFR1, FGFR2, FGFR3, FGFR4, FH, FIP1L1, FKBP9, FLCN, FLT3, FLT4, FOXA1, FOXL2, FOXO1, FOXO4, FOXP1, FUBP1, GAS7, GATA1, GATA2, GATA3, GLI1, GMPS, GNA11, GNAQ, GNAS, GPHN, GRIN2A, GRM3, H3-3A, H3-3B, H3C2, HERPUD1, HEY1, HIF1A, HLA-A, HNF1A, HNRNPA2B1, HOXC11, HRAS, HSP90AA1, ID3, IDH1, IDH2, IGF2BP2, IKBKB, IKZF1, IL2, IL21R, IL6ST, IL7R, IRF4, ITGAV, ITK, JAK1, JAK2, JAK3, JAZF1, JUN, KDM5A, KDM5C, KDM6A, KDR, KDSR, KEAP1, KIAA1549, KIF5B, KIT, KLF4, KLF6, KMT2A, KMT2C, KMT2D, KNSTRN, KRAS, LASP1, LATS1, LATS2, LEF1, LIFR, LMNA, LMO1, LRIG3, LRP1B, LSM14A, LZTR1, MALT1, MAML2, MAP2K1, MAP2K2, MAP2K4, MAP3K1, MAP3K13, MAPK1, MAX, MDM2, MDM4, MED12, MEN1, MET, MITF, MLH1, MLLT1, MLLT10, MLLT6, MN1, MPL, MSH2, MSH6, MSI2, MSN, MTOR, MUC1, MUC16, MUC4, MUTYH, MYC, MYCL, MYCN, MYD88, MYH11, MYH9, MYO5A, MYOD1, N4BP2, NAB2, NACA, NBEA, NBN, NCKIPSD, NCOA1, NCOA2, NCOA4, NCOR1, NCOR2, NF1, NF2, NFATC2, NFE2L2, NFKB2, NIN, NKX2-1, NOTCH1, NOTCH2, NPM1, NRAS, NRG1, NSD1, NTHL1, NTRK1, NTRK3, NUMA1, NUP214, NUP98, OMD, P2RY8, PABPC1, PAFAH1B2, PALB2, PAX5, PAX7, PAX8, PBRM1, PBX1, PCBP1, PDCD1LG2, PDE4DIP, PDGFRA, PDGFRB, PER1, PHOX2B, PICALM, PIK3CA, PIK3CB, PIK3R1, PIM1, PLAG1, PML, PMS1, PMS2, POLD1, POLE, POLG, POLQ, POT1, POU2AF1, PPARG, PPFIBP1, PPM1D, PPP2R1A, PPP6C, PRCC, PRDM1, PRDM16, PRDM2, PREX2, PRKAR1A, PSIP1, PTCH1, PTEN, PTK6, PTPN11, PTPN13, PTPRB, PTPRC, PTPRD, PTPRT, RAC1, RAD21, RAD51B, RAF1, RANBP2, RAP1GDS1, RARA, RB1, RBM10, RBM15, RECQL4, REL, RET, RGS7, RHOA, RNF213, RNF43, ROBO2, ROS1, RPL10, RPL22, RPN1, RUNX1, SALL4, SBDS, SDC4, SDHA, SDHAF2, SDHB, SDHC, SDHD, SETBP1, SETD2, SETDB1, SF3B1, SFPQ, SGK1, SH2B3, SIRPA, SIX1, SLC34A2, SMAD2, SMAD3, SMAD4, SMARCA4, SMARCB1, SMARCD1, SMARCE1, SMC1A, SMO, SND1, SNX29, SOCS1, SOX2, SPEN, SPOP, SRC, SRGAP3, SRSF2, SS18, SS18L1, SSX1, STAG1, STAG2, STAT3, STAT5B, STIL, STK11, STRN, SUFU, SUZ12, SYK, TAF15, TAL1, TBL1XR1, TBX3, TCF12, TCF3, TCF7L2, TERT, TET1, TET2, TFRC, TGFBR2, THRAP3, TMEM127, TMPRSS2, TNC, TNFAIP3, TNFRSF14, TOP1, TP53, TP63, TPM4, TPR, TRAF7, TRIM33, TRIP11, TRRAP, TSC1, TSC2, TSHR, U2AF1, UBR5, USP44, USP6, VAV1, VHL, WIF1, WNK2, WRN, WT1, WWTR1, XPC, XPO1, ZCCHC8, ZEB1, ZFHX3, ZMYM3, ZNF429, ZNF479, ZNF521, ZNRF3, ZRSR2
Column: 41467_2021_27889_MOESM9_ESM.xlsx-KidneyPapillary-Supplementary_Table_7_SNV_driver_results_with_univariate_and_multivariate_coefficient_estimates_p-values_and_q-values
Caption: of statistically significant results in Supplementary Data 2, and full results in Supplementary Data 3–**7**  Supplementary Data 7

Genes (293): ABL1, ACVR1, AKT1, AKT2, AKT3, ALK, AMER1, APC, AR, ARAF, ARID1A, ARID1B, ARID2, ASXL1, ASXL2, ATM, ATR, ATRX, AXIN1, AXIN2, B2M, BAP1, BARD1, BCL10, BCL2, BCL6, BCOR, BIRC3, BLM, BMPR1A, BRAF, BRCA1, BRCA2, BRD4, BRIP1, BTG1, BTK, CALR, CARD11, CASP8, CBFB, CBL, CCND1, CCND2, CCND3, CCNE1, CD274, CD79A, CD79B, CDC73, CDH1, CDK12, CDK4, CDK6, CDKN1A, CDKN1B, CDKN2A, CDKN2C, CEBPA, CHEK2, CIC, CREBBP, CRLF2, CSF1R, CSF3R, CTCF, CTNNB1, CUL3, CXCR4, CYLD, CYSLTR2, DAXX, DDR2, DDX3X, DICER1, DNAJB1, DNMT3A, DROSHA, EBF1, EED, EGFR, EIF1AX, EIF4A2, ELF3, EP300, EPAS1, EPHA3, EPHA7, ERBB2, ERBB3, ERBB4, ERCC2, ERCC3, ERCC4, ERCC5, ERG, ESR1, ETV1, ETV6, EZH2, FANCA, FANCC, FAS, FAT1, FBXO11, FBXW7, FGFR1, FGFR2, FGFR3, FGFR4, FH, FLCN, FLT3, FLT4, FOXA1, FOXL2, FOXO1, FOXP1, FUBP1, GATA1, GATA2, GATA3, GLI1, GNA11, GNAQ, GNAS, GRIN2A, H3-3A, H3-3B, H3C2, HNF1A, HRAS, ID3, IDH1, IDH2, IKZF1, IL7R, IRF4, JAK1, JAK2, JAK3, JUN, KDM5A, KDM5C, KDM6A, KDR, KEAP1, KIT, KLF4, KMT2A, KMT2C, KMT2D, KNSTRN, KRAS, LATS1, LATS2, LMO1, MALT1, MAP2K1, MAP2K2, MAP2K4, MAP3K1, MAP3K13, MAPK1, MAX, MDM2, MDM4, MED12, MEN1, MET, MITF, MLH1, MPL, MSH2, MSH6, MSI2, MTOR, MUTYH, MYC, MYCL, MYCN, MYD88, MYOD1, NBN, NCOR1, NF1, NF2, NFE2L2, NFKBIE, NOTCH1, NOTCH2, NPM1, NRAS, NSD1, NTHL1, NTRK1, NTRK3, PALB2, PAX5, PBRM1, PDCD1LG2, PDGFRA, PDGFRB, PHOX2B, PIK3CA, PIK3CB, PIK3R1, PIM1, PMS1, PMS2, POLD1, POLE, PPARG, PPM1D, PPP2R1A, PPP6C, PRDM1, PREX2, PRKAR1A, PTCH1, PTEN, PTPN11, PTPRD, PTPRT, RAC1, RAD21, RAD51B, RAF1, RARA, RB1, RBM10, RECQL4, REL, RET, RHOA, RNF43, ROS1, RUNX1, SDHA, SDHAF2, SDHB, SDHC, SDHD, SETD2, SF3B1, SH2B3, SMAD2, SMAD3, SMAD4, SMARCA4, SMARCB1, SMARCD1, SMO, SOCS1, SOX2, SPEN, SPOP, SRC, SRSF2, STAG2, STAT3, STAT5B, STAT6, STK11, SUFU, SUZ12, SYK, TBL1XR1, TBX3, TCF3, TCF7L2, TERT, TET1, TET2, TGFBR2, TMEM127, TMPRSS2, TNFAIP3, TNFRSF14, TOP1, TP53, TP63, TRAF7, TSC1, TSC2, TSHR, U2AF1, VHL, WT1, WWTR1, XPO1, ZFHX3, ZRSR2
Column: 41467_2021_27889_MOESM9_ESM.xlsx-NonHodgkinLymphoma-Supplementary_Table_7_SNV_driver_results_with_univariate_and_multivariate_coefficient_estimates_p-values_and_q-values
Caption: of statistically significant results in Supplementary Data 2, and full results in Supplementary Data 3–**7**  Supplementary Data 7

Genes (615): A1CF, ABL1, ABL2, ACSL3, ACSL6, ACVR1, ACVR2A, AFF1, AFF3, AFF4, AKAP9, AKT1, AKT2, AKT3, ALDH2, ALK, AMER1, ANK1, APC, APOBEC3B, AR, ARAF, ARHGAP26, ARHGAP5, ARHGEF10, ARHGEF10L, ARHGEF12, ARID1A, ARID1B, ARID2, ARNT, ASPSCR1, ASXL1, ASXL2, ATF1, ATIC, ATM, ATP1A1, ATP2B3, ATR, ATRX, AXIN1, AXIN2, B2M, BAP1, BARD1, BAX, BAZ1A, BCL10, BCL11A, BCL11B, BCL2, BCL3, BCL6, BCL9, BCL9L, BCLAF1, BCOR, BCORL1, BCR, BIRC3, BIRC6, BLM, BMP5, BMPR1A, BRAF, BRCA1, BRCA2, BRD3, BRD4, BRIP1, BTK, BUB1B, CACNA1D, CALR, CAMTA1, CANT1, CARD11, CASP8, CBFA2T3, CBFB, CBL, CBLB, CBLC, CCDC6, CCNB1IP1, CCND1, CCND2, CCND3, CCNE1, CCR4, CCR7, CD209, CD274, CD28, CD79A, CD79B, CDC73, CDH1, CDH10, CDH11, CDH17, CDK12, CDK4, CDK6, CDKN1A, CDKN1B, CDKN2A, CDKN2C, CDX2, CEBPA, CHCHD7, CHD2, CHD4, CHEK2, CHST11, CIC, CIITA, CLIP1, CLTC, CLTCL1, CNBP, CNOT3, CNTNAP2, COL1A1, COL2A1, COL3A1, CPEB3, CREB1, CREB3L1, CREB3L2, CREBBP, CRLF2, CRNKL1, CRTC1, CRTC3, CSF1R, CSF3R, CSMD3, CTCF, CTNNA2, CTNNB1, CTNND1, CTNND2, CUL3, CUX1, CXCR4, CYLD, CYP2C8, CYSLTR2, DAXX, DCAF12L2, DCC, DCTN1, DDB2, DDIT3, DDR2, DDX10, DDX3X, DDX5, DDX6, DEK, DGCR8, DICER1, DNAJB1, DNM2, DNMT3A, DROSHA, EBF1, ECT2L, EED, EGFR, EIF1AX, EIF4A2, ELF3, ELF4, ELK4, ELL, ELN, EML4, EP300, EPAS1, EPHA3, EPHA7, EPS15, ERBB2, ERBB3, ERBB4, ERC1, ERCC2, ERCC3, ERCC4, ERCC5, ERG, ESR1, ETNK1, ETV1, ETV4, ETV5, ETV6, EWSR1, EXT1, EXT2, EZH2, FAM135B, FAM47C, FANCA, FANCC, FANCD2, FANCE, FAS, FAT1, FAT3, FAT4, FBLN2, FBXO11, FBXW7, FES, FEV, FGFR1, FGFR2, FGFR3, FGFR4, FH, FIP1L1, FKBP9, FLCN, FLI1, FLNA, FLT3, FLT4, FNBP1, FOXA1, FOXL2, FOXO1, FOXP1, FOXR1, FUBP1, FUS, GAS7, GATA1, GATA2, GATA3, GLI1, GNA11, GNAQ, GNAS, GOLGA5, GOPC, GPC3, GPC5, GPHN, GRIN2A, GRM3, H3-3A, H3-3B, H3C2, HERPUD1, HEY1, HIP1, HLA-A, HNF1A, HOOK3, HOXA11, HOXA9, HOXC13, HRAS, HSP90AA1, HSP90AB1, ID3, IDH1, IDH2, IKBKB, IKZF1, IL2, IL21R, IL6ST, IL7R, IRF4, IRS4, ITGAV, ITK, JAK1, JAK2, JAK3, JAZF1, JUN, KCNJ5, KDM5A, KDM5C, KDM6A, KDR, KEAP1, KIAA1549, KIF5B, KIT, KLF4, KLF6, KMT2A, KMT2C, KMT2D, KNSTRN, KRAS, KTN1, LARP4B, LATS1, LATS2, LCK, LCP1, LEF1, LIFR, LMNA, LMO1, LMO2, LPP, LRIG3, LRP1B, LSM14A, LZTR1, MACC1, MAF, MALT1, MAML2, MAP2K1, MAP2K2, MAP2K4, MAP3K1, MAP3K13, MAPK1, MAX, MDM2, MDM4, MECOM, MED12, MEN1, MET, MITF, MLH1, MLLT1, MLLT10, MLLT3, MLLT6, MN1, MPL, MSH2, MSH6, MSI2, MSN, MTCP1, MTOR, MUC1, MUC16, MUC4, MUTYH, MYB, MYC, MYCL, MYCN, MYD88, MYH11, MYO5A, MYOD1, N4BP2, NACA, NBEA, NBN, NCKIPSD, NCOA1, NCOA2, NCOA4, NCOR1, NCOR2, NF1, NF2, NFATC2, NFE2L2, NFIB, NFKB2, NFKBIE, NIN, NKX2-1, NONO, NOTCH1, NOTCH2, NPM1, NR4A3, NRAS, NRG1, NSD1, NT5C2, NTHL1, NTRK1, NTRK3, NUMA1, NUP214, NUP98, OMD, P2RY8, PABPC1, PALB2, PATZ1, PAX3, PAX5, PAX7, PAX8, PBRM1, PBX1, PCBP1, PCM1, PDCD1LG2, PDE4DIP, PDGFRA, PDGFRB, PER1, PHF6, PHOX2B, PICALM, PIK3CA, PIK3CB, PIK3R1, PIM1, PLCG1, PML, PMS1, PMS2, POLD1, POLE, POLG, POLQ, POT1, POU2AF1, PPARG, PPFIBP1, PPM1D, PPP2R1A, PPP6C, PRDM1, PRDM16, PRDM2, PREX2, PRF1, PRKAR1A, PRKCB, PRPF40B, PRRX1, PSIP1, PTCH1, PTEN, PTK6, PTPN11, PTPN13, PTPRB, PTPRC, PTPRD, PTPRK, PTPRT, PWWP2A, QKI, RABEP1, RAC1, RAD17, RAD21, RAD51B, RAF1, RALGDS, RANBP2, RAP1GDS1, RARA, RB1, RBM10, RBM15, RECQL4, REL, RET, RFWD3, RGPD3, RGS7, RHOA, RHOH, RNF213, RNF43, ROBO2, ROS1, RPL10, RPL5, RPN1, RSPO2, RSPO3, RUNX1, RUNX1T1, S100A7, SALL4, SBDS, SDHA, SDHAF2, SDHB, SDHC, SDHD, SET, SETBP1, SETD2, SETDB1, SF3B1, SFPQ, SFRP4, SGK1, SH2B3, SIRPA, SIX2, SKI, SLC34A2, SLC45A3, SMAD2, SMAD3, SMAD4, SMARCA4, SMARCB1, SMARCD1, SMARCE1, SMC1A, SMO, SND1, SNX29, SOCS1, SOX2, SPEN, SPOP, SRC, SRGAP3, SRSF2, SS18, SS18L1, SSX1, STAG1, STAG2, STAT3, STAT5B, STAT6, STIL, STK11, STRN, SUFU, SUZ12, SYK, TAF15, TAL1, TBL1XR1, TBX3, TCF12, TCF3, TCF7L2, TCL1A, TEC, TERT, TET1, TET2, TFE3, TFEB, TFG, TFPT, TFRC, TGFBR2, THRAP3, TLX3, TMEM127, TMPRSS2, TNC, TNFAIP3, TNFRSF14, TNFRSF17, TOP1, TP53, TP63, TPM3, TPM4, TPR, TRA, TRAF7, TRIM24, TRIM27, TRIM33, TRIP11, TRRAP, TSC1, TSC2, TSHR, U2AF1, UBR5, USP44, USP6, USP8, VAV1, VHL, VTI1A, WAS, WIF1, WNK2, WRN, WT1, WWTR1, XPC, XPO1, YWHAE, ZBTB16, ZCCHC8, ZEB1, ZFHX3, ZMYM2, ZMYM3, ZNF331, ZNF429, ZNF479, ZNF521, ZNRF3, ZRSR2
Column: 41467_2021_27889_MOESM9_ESM.xlsx-LowerGradeGlioma-Supplementary_Table_7_SNV_driver_results_with_univariate_and_multivariate_coefficient_estimates_p-values_and_q-values
Caption: of statistically significant results in Supplementary Data 2, and full results in Supplementary Data 3–**7**  Supplementary Data 7

Genes (639): A1CF, ABI1, ABL1, ABL2, ACSL3, ACSL6, ACVR1, ACVR2A, AFF1, AFF3, AFF4, AKAP9, AKT1, AKT2, AKT3, ALDH2, ALK, AMER1, ANK1, APC, APOBEC3B, AR, ARAF, ARHGAP26, ARHGAP5, ARHGEF10, ARHGEF10L, ARHGEF12, ARID1A, ARID1B, ARID2, ARNT, ASPSCR1, ASXL1, ASXL2, ATIC, ATM, ATP1A1, ATP2B3, ATR, ATRX, AXIN1, AXIN2, B2M, BAP1, BARD1, BAX, BAZ1A, BCL10, BCL11A, BCL11B, BCL2, BCL3, BCL6, BCL7A, BCL9, BCL9L, BCLAF1, BCOR, BCORL1, BCR, BIRC3, BIRC6, BLM, BMP5, BMPR1A, BRAF, BRCA1, BRCA2, BRD3, BRD4, BRIP1, BTG1, BTK, BUB1B, CACNA1D, CALR, CAMTA1, CARD11, CARS1, CASP3, CASP8, CASP9, CBFA2T3, CBFB, CBL, CBLB, CBLC, CCDC6, CCNB1IP1, CCNC, CCND1, CCND2, CCND3, CCNE1, CCR4, CCR7, CD209, CD274, CD74, CD79A, CD79B, CDC73, CDH1, CDH10, CDH11, CDH17, CDK12, CDK4, CDK6, CDKN1A, CDKN1B, CDKN2A, CDKN2C, CEBPA, CHD2, CHD4, CHEK2, CHIC2, CHST11, CIC, CIITA, CLIP1, CLP1, CLTC, CLTCL1, CNBD1, CNBP, CNOT3, CNTNAP2, COL1A1, COL2A1, COL3A1, CPEB3, CREB1, CREB3L1, CREB3L2, CREBBP, CRLF2, CRNKL1, CRTC1, CRTC3, CSF1R, CSF3R, CSMD3, CTCF, CTNNA2, CTNNB1, CTNND1, CTNND2, CUL3, CUX1, CXCR4, CYLD, CYP2C8, CYSLTR2, DAXX, DCAF12L2, DCC, DCTN1, DDB2, DDR2, DDX10, DDX3X, DDX6, DEK, DGCR8, DICER1, DNAJB1, DNM2, DNMT3A, DROSHA, EBF1, ECT2L, EED, EGFR, EIF1AX, EIF3E, EIF4A2, ELF3, ELF4, ELK4, ELL, ELN, EML4, EP300, EPAS1, EPHA3, EPHA7, EPS15, ERBB2, ERBB3, ERBB4, ERC1, ERCC2, ERCC3, ERCC4, ERCC5, ERG, ESR1, ETNK1, ETV1, ETV4, ETV5, ETV6, EWSR1, EXT1, EXT2, EZH2, EZR, FAM131B, FAM135B, FAM47C, FANCA, FANCC, FANCD2, FANCE, FANCF, FANCG, FAS, FAT1, FAT3, FAT4, FBLN2, FBXO11, FBXW7, FCRL4, FEN1, FES, FEV, FGFR1, FGFR2, FGFR3, FGFR4, FH, FIP1L1, FKBP9, FLCN, FLI1, FLNA, FLT3, FLT4, FNBP1, FOXA1, FOXL2, FOXO1, FOXO4, FOXP1, FOXR1, FUBP1, FUS, GAS7, GATA1, GATA2, GATA3, GLI1, GMPS, GNA11, GNAQ, GNAS, GOPC, GPC3, GPC5, GPHN, GRIN2A, GRM3, H3-3A, H3-3B, H3C2, H4C9, HEY1, HIF1A, HIP1, HLA-A, HLF, HNF1A, HNRNPA2B1, HOOK3, HOXA11, HOXA13, HOXA9, HOXC11, HOXC13, HRAS, HSP90AA1, HSP90AB1, ID3, IDH1, IDH2, IGF2BP2, IKBKB, IKZF1, IL2, IL21R, IL6ST, IL7R, IRF4, IRS4, ISX, ITGAV, ITK, JAK1, JAK2, JAK3, JAZF1, JUN, KDM5A, KDM5C, KDM6A, KDR, KDSR, KEAP1, KIAA1549, KIF5B, KIT, KLF4, KLF6, KMT2A, KMT2C, KMT2D, KNSTRN, KRAS, KTN1, LARP4B, LASP1, LATS1, LATS2, LCK, LCP1, LEF1, LIFR, LMNA, LMO1, LMO2, LPP, LRIG3, LRP1B, LSM14A, LYL1, LZTR1, MACC1, MAF, MAFB, MALT1, MAML2, MAP2K1, MAP2K2, MAP2K4, MAP3K1, MAP3K13, MAPK1, MAX, MDM2, MDM4, MECOM, MED12, MEN1, MET, MITF, MLF1, MLH1, MLLT1, MLLT10, MLLT3, MLLT6, MN1, MNX1, MPL, MSH2, MSH6, MSI2, MSN, MTOR, MUC1, MUC16, MUC4, MUTYH, MYB, MYC, MYCL, MYCN, MYD88, MYH11, MYH9, MYO5A, MYOD1, N4BP2, NAB2, NACA, NBEA, NBN, NCKIPSD, NCOA1, NCOA2, NCOA4, NCOR1, NCOR2, NDRG1, NF1, NF2, NFATC2, NFE2L2, NFIB, NFKB2, NIN, NKX2-1, NONO, NOTCH1, NOTCH2, NPM1, NR4A3, NRAS, NRG1, NSD1, NT5C2, NTHL1, NTRK1, NTRK3, NUMA1, NUP214, NUP98, OLIG2, OMD, P2RY8, PAFAH1B2, PALB2, PATZ1, PAX3, PAX5, PAX7, PAX8, PBRM1, PBX1, PCBP1, PCM1, PDCD1LG2, PDE4DIP, PDGFB, PDGFRA, PDGFRB, PER1, PHF6, PHOX2B, PICALM, PIK3CA, PIK3CB, PIK3R1, PIM1, PLAG1, PLCG1, PML, PMS1, PMS2, POLD1, POLE, POLG, POLQ, POT1, POU2AF1, POU5F1, PPARG, PPFIBP1, PPM1D, PPP2R1A, PPP6C, PRCC, PRDM1, PRDM16, PRDM2, PREX2, PRF1, PRKACA, PRKAR1A, PRKCB, PRPF40B, PRRX1, PSIP1, PTCH1, PTEN, PTPN11, PTPN13, PTPN6, PTPRB, PTPRC, PTPRD, PTPRK, PTPRT, PWWP2A, RABEP1, RAC1, RAD17, RAD21, RAD51B, RAF1, RALGDS, RANBP2, RAP1GDS1, RARA, RB1, RBM10, RBM15, RECQL4, REL, RET, RFWD3, RGPD3, RGS7, RHOA, RHOH, RNF213, RNF43, ROBO2, ROS1, RPL22, RPL5, RPN1, RSPO2, RUNX1, RUNX1T1, S100A7, SALL4, SDC4, SDHA, SDHAF2, SDHB, SDHC, SDHD, SET, SETBP1, SETD2, SETDB1, SF3B1, SFPQ, SGK1, SH2B3, SH3GL1, SIX2, SKI, SLC34A2, SLC45A3, SMAD2, SMAD3, SMAD4, SMARCA4, SMARCB1, SMARCD1, SMC1A, SMO, SND1, SNX29, SOCS1, SOX2, SOX21, SPEN, SPOP, SRC, SRGAP3, SRSF2, SS18, SS18L1, SSX1, SSX4, STAG1, STAG2, STAT3, STAT5B, STAT6, STIL, STK11, STRN, SUFU, SUZ12, SYK, TAF15, TBL1XR1, TBX3, TCEA1, TCF12, TCF3, TCF7L2, TERT, TET1, TET2, TFE3, TFEB, TFPT, TFRC, TGFBR2, THRAP3, TLX3, TMEM127, TMPRSS2, TNC, TNFAIP3, TNFRSF14, TOP1, TP53, TP63, TPM3, TPM4, TPR, TRA, TRAF7, TRIM24, TRIM27, TRIM33, TRIP11, TRRAP, TSC1, TSC2, TSHR, U2AF1, UBR5, USP44, USP6, USP8, VAV1, VHL, VTI1A, WIF1, WNK2, WRN, WT1, WWTR1, XPO1, YWHAE, ZBTB16, ZCCHC8, ZEB1, ZFHX3, ZMYM2, ZMYM3, ZNF331, ZNF384, ZNF429, ZNF479, ZNF521, ZNRF3, ZRSR2
Column: 41467_2021_27889_MOESM9_ESM.xlsx-HepatocellularCarcinoma-Supplementary_Table_7_SNV_driver_results_with_univariate_and_multivariate_coefficient_estimates_p-values_and_q-values
Caption: of statistically significant results in Supplementary Data 2, and full results in Supplementary Data 3–**7**  Supplementary Data 7

Genes (669): A1CF, ABI1, ABL1, ABL2, ACSL3, ACSL6, ACVR1, ACVR2A, AFF1, AFF3, AFF4, AKAP9, AKT1, AKT2, AKT3, ALDH2, ALK, AMER1, ANK1, APC, APOBEC3B, AR, ARAF, ARHGAP26, ARHGAP5, ARHGEF10, ARHGEF10L, ARHGEF12, ARID1A, ARID1B, ARID2, ARNT, ASPSCR1, ASXL1, ASXL2, ATF1, ATIC, ATM, ATP1A1, ATP2B3, ATR, ATRX, AXIN1, AXIN2, B2M, BAP1, BARD1, BAX, BAZ1A, BCL10, BCL11A, BCL11B, BCL2, BCL2L12, BCL3, BCL6, BCL7A, BCL9, BCL9L, BCLAF1, BCOR, BCORL1, BCR, BIRC3, BIRC6, BLM, BMP5, BMPR1A, BRAF, BRCA1, BRCA2, BRD3, BRD4, BRIP1, BTG1, BTK, BUB1B, CACNA1D, CALR, CAMTA1, CANT1, CARD11, CARS1, CASP3, CASP8, CASP9, CBFA2T3, CBFB, CBL, CBLB, CBLC, CCDC6, CCNB1IP1, CCNC, CCND1, CCND2, CCND3, CCNE1, CCR4, CD209, CD274, CD28, CD79A, CD79B, CDC73, CDH1, CDH10, CDH11, CDH17, CDK12, CDK4, CDK6, CDKN1A, CDKN1B, CDKN2A, CDKN2C, CDX2, CEBPA, CEP43, CHCHD7, CHD2, CHD4, CHEK2, CHST11, CIC, CIITA, CLIP1, CLP1, CLTC, CLTCL1, CNBD1, CNBP, CNOT3, CNTNAP2, COL1A1, COL2A1, COL3A1, CPEB3, CREB1, CREB3L1, CREB3L2, CREBBP, CRLF2, CRNKL1, CRTC1, CRTC3, CSF1R, CSF3R, CSMD3, CTCF, CTNNA2, CTNNB1, CTNND1, CTNND2, CUL3, CUX1, CXCR4, CYLD, CYP2C8, CYSLTR2, DAXX, DCAF12L2, DCC, DCTN1, DDB2, DDIT3, DDR2, DDX10, DDX3X, DDX5, DDX6, DEK, DGCR8, DICER1, DNAJB1, DNM2, DNMT3A, DROSHA, EBF1, ECT2L, EED, EGFR, EIF1AX, EIF3E, EIF4A2, ELF3, ELF4, ELK4, ELL, ELN, EML4, EP300, EPAS1, EPHA3, EPHA7, EPS15, ERBB2, ERBB3, ERBB4, ERC1, ERCC2, ERCC3, ERCC4, ERCC5, ERG, ESR1, ETNK1, ETV1, ETV5, ETV6, EWSR1, EXT1, EXT2, EZH2, EZR, FAM131B, FAM135B, FAM47C, FANCA, FANCC, FANCD2, FANCE, FANCF, FANCG, FAS, FAT1, FAT3, FAT4, FBLN2, FBXO11, FBXW7, FCGR2B, FCRL4, FEN1, FES, FEV, FGFR1, FGFR2, FGFR3, FGFR4, FH, FHIT, FIP1L1, FKBP9, FLCN, FLI1, FLNA, FLT3, FLT4, FNBP1, FOXA1, FOXL2, FOXO1, FOXO3, FOXO4, FOXP1, FOXR1, FUBP1, FUS, GAS7, GATA1, GATA2, GATA3, GLI1, GMPS, GNA11, GNAQ, GNAS, GOLGA5, GOPC, GPC3, GPC5, GPHN, GRIN2A, GRM3, H3-3A, H3-3B, H3C2, H4C9, HERPUD1, HIF1A, HIP1, HLA-A, HLF, HMGA2, HNF1A, HNRNPA2B1, HOOK3, HOXA11, HOXA13, HOXA9, HOXC11, HOXC13, HOXD11, HOXD13, HRAS, HSP90AA1, HSP90AB1, ID3, IDH1, IDH2, IGF2BP2, IKBKB, IKZF1, IL2, IL21R, IL6ST, IL7R, IRF4, IRS4, ISX, ITGAV, ITK, JAK1, JAK2, JAK3, JAZF1, JUN, KCNJ5, KDM5A, KDM5C, KDM6A, KDR, KDSR, KEAP1, KIAA1549, KIF5B, KIT, KLF4, KLF6, KLK2, KMT2A, KMT2C, KMT2D, KNSTRN, KRAS, KTN1, LARP4B, LASP1, LATS1, LATS2, LCK, LCP1, LEF1, LIFR, LMNA, LMO1, LMO2, LPP, LRIG3, LRP1B, LSM14A, LYL1, LZTR1, MACC1, MAF, MALT1, MAML2, MAP2K1, MAP2K2, MAP2K4, MAP3K1, MAP3K13, MAPK1, MAX, MDM2, MDM4, MECOM, MED12, MEN1, MET, MGMT, MITF, MLF1, MLH1, MLLT1, MLLT10, MLLT11, MLLT3, MLLT6, MN1, MNX1, MPL, MSH2, MSH6, MSI2, MSN, MTCP1, MTOR, MUC1, MUC16, MUC4, MUTYH, MYB, MYC, MYCL, MYCN, MYD88, MYH11, MYH9, MYO5A, MYOD1, N4BP2, NAB2, NACA, NBEA, NBN, NCKIPSD, NCOA1, NCOA2, NCOA4, NCOR1, NCOR2, NDRG1, NF1, NF2, NFATC2, NFE2L2, NFIB, NFKB2, NFKBIE, NIN, NKX2-1, NONO, NOTCH1, NOTCH2, NPM1, NR4A3, NRAS, NRG1, NSD1, NT5C2, NTHL1, NTRK1, NTRK3, NUMA1, NUP214, NUP98, OMD, P2RY8, PABPC1, PAFAH1B2, PALB2, PATZ1, PAX3, PAX5, PAX7, PAX8, PBRM1, PBX1, PCBP1, PCM1, PDCD1LG2, PDE4DIP, PDGFB, PDGFRA, PDGFRB, PER1, PHF6, PHOX2B, PICALM, PIK3CA, PIK3CB, PIK3R1, PIM1, PLAG1, PLCG1, PML, PMS1, PMS2, POLD1, POLE, POLG, POLQ, POT1, POU2AF1, POU5F1, PPARG, PPFIBP1, PPM1D, PPP2R1A, PPP6C, PRCC, PRDM1, PRDM16, PRDM2, PREX2, PRF1, PRKACA, PRKAR1A, PRKCB, PRPF40B, PRRX1, PSIP1, PTCH1, PTEN, PTK6, PTPN11, PTPN13, PTPN6, PTPRB, PTPRC, PTPRD, PTPRK, PTPRT, QKI, RABEP1, RAC1, RAD17, RAD21, RAD51B, RAF1, RALGDS, RANBP2, RAP1GDS1, RARA, RB1, RBM10, RBM15, RECQL4, REL, RET, RFWD3, RGPD3, RGS7, RHOA, RHOH, RNF213, RNF43, ROBO2, ROS1, RPL10, RPL5, RPN1, RSPO2, RSPO3, RUNX1, RUNX1T1, S100A7, SALL4, SBDS, SDC4, SDHA, SDHAF2, SDHB, SDHC, SDHD, SET, SETBP1, SETD2, SETDB1, SF3B1, SFPQ, SFRP4, SGK1, SH2B3, SIRPA, SIX1, SIX2, SKI, SLC34A2, SLC45A3, SMAD2, SMAD3, SMAD4, SMARCA4, SMARCB1, SMARCD1, SMARCE1, SMC1A, SMO, SND1, SNX29, SOCS1, SOX2, SOX21, SPEN, SPOP, SRC, SRGAP3, SRSF2, SS18, SS18L1, SSX1, STAG1, STAG2, STAT3, STAT5B, STAT6, STIL, STK11, STRN, SUFU, SUZ12, SYK, TAF15, TAL1, TBL1XR1, TBX3, TCEA1, TCF12, TCF3, TCF7L2, TCL1A, TEC, TERT, TET1, TET2, TFE3, TFEB, TFG, TFPT, TFRC, TGFBR2, THRAP3, TLX1, TLX3, TMEM127, TMPRSS2, TNC, TNFAIP3, TNFRSF14, TOP1, TP53, TP63, TPM3, TPM4, TPR, TRA, TRAF7, TRIM24, TRIM27, TRIM33, TRIP11, TRRAP, TSC1, TSC2, TSHR, U2AF1, UBR5, USP44, USP6, USP8, VAV1, VHL, VTI1A, WAS, WIF1, WNK2, WRN, WT1, WWTR1, XPA, XPC, XPO1, YWHAE, ZBTB16, ZCCHC8, ZEB1, ZFHX3, ZMYM2, ZMYM3, ZNF331, ZNF384, ZNF429, ZNF479, ZNF521, ZNRF3, ZRSR2
Column: 41467_2021_27889_MOESM9_ESM.xlsx-LungAdenocarcinoma-Supplementary_Table_7_SNV_driver_results_with_univariate_and_multivariate_coefficient_estimates_p-values_and_q-values
Caption: of statistically significant results in Supplementary Data 2, and full results in Supplementary Data 3–**7**  Supplementary Data 7

Genes (609): A1CF, ABI1, ABL1, ABL2, ACSL3, ACSL6, ACVR1, ACVR2A, AFF1, AFF3, AFF4, AKAP9, AKT1, AKT2, AKT3, ALDH2, ALK, AMER1, ANK1, APC, AR, ARAF, ARHGAP5, ARHGEF10, ARHGEF10L, ARHGEF12, ARID1A, ARID1B, ARID2, ARNT, ASPSCR1, ASXL1, ASXL2, ATIC, ATM, ATP1A1, ATP2B3, ATR, ATRX, AXIN1, AXIN2, B2M, BAP1, BARD1, BAX, BAZ1A, BCL10, BCL11A, BCL2, BCL6, BCL7A, BCL9, BCL9L, BCLAF1, BCOR, BCORL1, BCR, BIRC3, BIRC6, BLM, BMP5, BMPR1A, BRAF, BRCA1, BRCA2, BRD3, BRD4, BRIP1, BTG1, BTK, BUB1B, CACNA1D, CALR, CAMTA1, CANT1, CARD11, CARS1, CASP8, CASP9, CBFA2T3, CBFB, CBL, CBLB, CCDC6, CCND1, CCND2, CCND3, CCNE1, CCR4, CD209, CD274, CD79A, CD79B, CDC73, CDH1, CDH10, CDH11, CDH17, CDK12, CDK4, CDK6, CDKN1A, CDKN1B, CDKN2A, CDKN2C, CDX2, CEBPA, CHD2, CHD4, CHEK2, CHIC2, CHST11, CIC, CIITA, CLIP1, CLP1, CLTC, CLTCL1, CNBD1, CNBP, CNOT3, CNTNAP2, COL1A1, COL2A1, COL3A1, COX6C, CPEB3, CREB1, CREB3L2, CREBBP, CRLF2, CRNKL1, CRTC1, CRTC3, CSF1R, CSF3R, CSMD3, CTCF, CTNNA2, CTNNB1, CTNND1, CTNND2, CUL3, CUX1, CXCR4, CYLD, CYP2C8, CYSLTR2, DAXX, DCAF12L2, DCC, DCTN1, DDB2, DDR2, DDX10, DDX3X, DDX5, DDX6, DGCR8, DICER1, DNAJB1, DNM2, DNMT3A, DROSHA, EBF1, ECT2L, EED, EGFR, EIF1AX, EIF3E, EIF4A2, ELF3, ELF4, ELK4, ELL, ELN, EML4, EP300, EPAS1, EPHA3, EPHA7, EPS15, ERBB2, ERBB3, ERBB4, ERC1, ERCC2, ERCC3, ERCC4, ERCC5, ERG, ESR1, ETNK1, ETV1, ETV5, ETV6, EWSR1, EXT1, EXT2, EZH2, FAM131B, FAM135B, FAM47C, FANCA, FANCC, FANCF, FANCG, FAS, FAT1, FAT3, FAT4, FBLN2, FBXO11, FBXW7, FCGR2B, FCRL4, FGFR1, FGFR2, FGFR3, FGFR4, FH, FIP1L1, FKBP9, FLCN, FLI1, FLNA, FLT3, FLT4, FOXA1, FOXL2, FOXO1, FOXO3, FOXO4, FOXP1, FOXR1, FUBP1, FUS, GAS7, GATA1, GATA2, GATA3, GLI1, GNA11, GNAQ, GNAS, GOLGA5, GPC3, GPC5, GPHN, GRIN2A, GRM3, H3-3A, H3-3B, H3C2, H4C9, HERPUD1, HEY1, HIF1A, HIP1, HLA-A, HLF, HNF1A, HNRNPA2B1, HOOK3, HOXA13, HOXC11, HOXD11, HRAS, HSP90AA1, HSP90AB1, ID3, IDH1, IDH2, IGF2BP2, IKBKB, IKZF1, IL2, IL21R, IL6ST, IL7R, IRF4, IRS4, ISX, ITGAV, ITK, JAK1, JAK2, JAK3, JAZF1, JUN, KCNJ5, KDM5A, KDM5C, KDM6A, KDR, KDSR, KEAP1, KIAA1549, KIF5B, KIT, KLF4, KLK2, KMT2A, KMT2C, KMT2D, KNSTRN, KRAS, KTN1, LARP4B, LATS1, LATS2, LCK, LCP1, LEF1, LIFR, LMO1, LMO2, LPP, LRIG3, LRP1B, LSM14A, LZTR1, MACC1, MAF, MALT1, MAML2, MAP2K1, MAP2K2, MAP2K4, MAP3K1, MAP3K13, MAPK1, MAX, MDM2, MDM4, MECOM, MED12, MEN1, MET, MGMT, MITF, MLF1, MLH1, MLLT1, MLLT10, MLLT11, MLLT3, MN1, MNX1, MPL, MSH2, MSH6, MSI2, MSN, MTOR, MUC1, MUC16, MUC4, MUTYH, MYB, MYC, MYCL, MYCN, MYD88, MYH11, MYH9, MYO5A, MYOD1, N4BP2, NAB2, NBEA, NBN, NCKIPSD, NCOA1, NCOA2, NCOR1, NCOR2, NDRG1, NF1, NF2, NFATC2, NFE2L2, NFIB, NFKB2, NFKBIE, NIN, NKX2-1, NONO, NOTCH1, NOTCH2, NPM1, NR4A3, NRAS, NRG1, NSD1, NT5C2, NTHL1, NTRK1, NTRK3, NUMA1, NUP214, NUP98, P2RY8, PABPC1, PAFAH1B2, PALB2, PATZ1, PAX3, PAX5, PAX7, PAX8, PBRM1, PBX1, PCM1, PDCD1LG2, PDE4DIP, PDGFB, PDGFRA, PDGFRB, PER1, PHF6, PHOX2B, PICALM, PIK3CA, PIK3CB, PIK3R1, PIM1, PLAG1, PLCG1, PMS1, PMS2, POLD1, POLE, POLG, POLQ, POT1, POU2AF1, PPARG, PPFIBP1, PPM1D, PPP2R1A, PPP6C, PRCC, PRDM1, PRDM16, PRDM2, PREX2, PRF1, PRKAR1A, PRKCB, PRPF40B, PRRX1, PSIP1, PTCH1, PTEN, PTK6, PTPN11, PTPN13, PTPRB, PTPRC, PTPRD, PTPRK, PTPRT, QKI, RAC1, RAD17, RAD21, RAD51B, RAF1, RALGDS, RANBP2, RAP1GDS1, RARA, RB1, RBM10, RBM15, RECQL4, REL, RET, RFWD3, RGS7, RHOA, RHOH, RNF213, RNF43, ROBO2, ROS1, RPL5, RPN1, RSPO2, RSPO3, RUNX1, RUNX1T1, SALL4, SDHA, SDHAF2, SDHB, SDHC, SDHD, SETBP1, SETD2, SETDB1, SF3B1, SFPQ, SFRP4, SGK1, SH2B3, SH3GL1, SIRPA, SIX1, SIX2, SLC34A2, SLC45A3, SMAD2, SMAD3, SMAD4, SMARCA4, SMARCB1, SMARCD1, SMC1A, SMO, SND1, SNX29, SOCS1, SOX2, SPEN, SPOP, SRC, SRGAP3, SRSF2, SS18, SS18L1, SSX1, SSX4, STAG1, STAG2, STAT3, STAT5B, STAT6, STIL, STK11, STRN, SUFU, SUZ12, SYK, TAF15, TAL1, TBL1XR1, TBX3, TCF3, TCF7L2, TCL1A, TEC, TERT, TET1, TET2, TFE3, TFEB, TFPT, TFRC, TGFBR2, THRAP3, TLX1, TMEM127, TMPRSS2, TNC, TNFAIP3, TNFRSF14, TNFRSF17, TOP1, TP53, TP63, TPM3, TPR, TRAF7, TRIM24, TRIM33, TRIP11, TRRAP, TSC1, TSC2, TSHR, U2AF1, UBR5, USP6, USP8, VAV1, VHL, WAS, WIF1, WNK2, WRN, WT1, WWTR1, XPA, XPO1, ZBTB16, ZCCHC8, ZEB1, ZFHX3, ZMYM2, ZMYM3, ZNF331, ZNF384, ZNF429, ZNF479, ZNF521, ZNRF3, ZRSR2
Column: 41467_2021_27889_MOESM9_ESM.xlsx-LungSquamousCell-Supplementary_Table_7_SNV_driver_results_with_univariate_and_multivariate_coefficient_estimates_p-values_and_q-values
Caption: of statistically significant results in Supplementary Data 2, and full results in Supplementary Data 3–**7**  Supplementary Data 7

Paper: PMC8752853 (part 3 of 5)
